Paper: PMC11949018 (part 3 of 4)
Gene lists read by software from the paper's tables and supplementary files (Rummagene). Names were converted to human gene symbols, whatever the organism studied; row order is not kept.

Column: jciinsight-10-187172-s028.xlsx-Supplemental_Figure_6-Unnamed_2
Genes (1369): KCTD16, DDX11, MC1R, RAB9B, ACTBL2, CCN3, PTGER4, CLUL1, SCART1, EGLN3, POLQ, FAM13C, SRRM3, AURKB, AGBL3, RAP1GAP, ZNF667, IFIT1, CSF1, ZNF488, RIMS2, CDC45, AJUBA, CALML6, GGTLC2, RTN4RL2, TMEM169, WNT9A, CENPA, MUC16, LGALS1, APOD, CDH12, UGT1A4, CCDC87, ROPN1L, TNIP3, GSTA1, MCEMP1, COL4A6, RAB3B, CXCL5, TESMIN, ZCWPW2, JAML, TOX, PPARG, GABRB1, PLEKHH1, COL5A2, LBH, LPP, STAB1, FMOD, ZNF114, GGT6, PTPRZ1, TPH1, SHE, ZMAT1, KCNH6, SLC16A2, DUOX2, NOVA1, KLRC2, FAM86B1, KRT13, PRRG1, SARM1, ESPN, ALKAL2, CACNA1A, MYL9, PLEKHB1, ZNF572, POLE, EEF1A2, GAD1, CIT, DDTL, FERMT3, SHISAL2B, PCSK9, ARMC3, PLAC8, MYL5, LRRC70, CRABP2, NUDT3, SYNE3, CYP2S1, F2RL2, FAM221B, SLC22A14, RET, POU2AF1, RNFT2, KRT4, AMOT, DEFB4B, CNMD, NDP, IFNE, ARMCX1, MAP7D3, MMP7, ACSL6, PBOV1, FSTL3, H2BC6, FBN2, ABLIM3, POGLUT3, TCF4, DNAAF19, FOXE1, NFASC, CDKL3, SULT1A4, IL3RA, PDE1A, BPIFB1, ORM1, SCG3, CTXN1, EGR3, SRGAP2B, SMO, NYNRIN, PACRG, FJX1, ASB14, CMC4, UHRF1, AMN, CIDEB, LRRIQ1, MFSD6L, PDE6B, CCDC61, GLYATL1B, RGCC, C19orf18, MAF, AMBP, FOXJ1, PAQR7, CNGA1, ANKRD1, SCGN, SNAI2, FOS, SLC22A4, RDH5, LRRK2, CHRNA7, ASDURF, FBLL1, TNNC1, IGSF3, KCNMB2, CLDN1, ZNF835, CFAP46, MED12L, APOE, IL36G, CALCA, C4BPB, INA, EFR3B, TMOD1, BRSK2, RAET1E, TCN2, CROCC, LRRN1, TNMD, GJB1, CD101, ELAPOR1, TIMP1, PLPPR1, CHRNB2, ETV2, IGFL1, POPDC2, HDAC4, MARCKS, RAB42, WFDC10B, KCNIP2, ASXL3, TNFSF12-TNFSF13, FOSL1, KIF6, ITGBL1, DUS4L-BCAP29, PODN, INPP5D, RYR2, TENM4, GPR21, AK1, HCAR2, KYNU, MAL, STBD1, ZNF502, IGDCC4, RAB27B, LMNTD2, ATP6V0A4, CYP1A1, APOM, STK11IP, CMPK2, HEPACAM2, MYOZ1, NTM, ACBD7, C11orf65, PTCHD1, KDELR3, SHBG, IGFL2, ITIH5, PDE4C, FRRS1, SNAP25, PGAM2, CFTR, SLC6A12, MS4A15, SLCO2A1, TBX19, KRT80, MYB, MYO1F, UTP14C, SLC13A2, BNIPL, SLC2A3, ZNF560, TENT5B, ATP2A3, HSPE1-MOB4, CMTM4, LRP2, AHRR, AGAP4, ADAMTS6, RTN2, CLIC3, MMP25, OR51E1, ARHGEF10L, CCDC7, RPEL1, PTCHD4, PNMA8A, TXK, CATSPERB, GPCPD1, DOCK10, TRO, KNL1, MXD3, SYCE1L, LRRC7, DDIAS, BST1, TNNI2, TAGLN3, PTX3, CAMKK1, DNAJA1, NOTCH3, IRAG1, PRKG2, CMYA5, SLC4A4, TMPRSS12, RAET1G, POU3F1, ZNF850, GABRB2, NUDT11, BOLA2B, RGS1, TNFRSF25, LEF1, AMY1B, LRRC4, SHCBP1, GXYLT1, SAMD13, SLC3A1, CCDC192, MROH2A, LST1, SOCS2, HESX1, LCP1, CDCA7, NHS, GRAP2, RAMP1, SLC44A5, KREMEN1, TMEM225B, CAPN5, WNT11, PIF1, PRKCQ, ZNF732, CHRNA10, UBE2C, CDC42EP3, BOC, KCNH7, SGK2, TUBB2B, PCDH17, ZBTB12, NEUROG3, FNDC9, MRPS6, EDN3, FGA, PRICKLE4, PROCR, SCUBE2, PMP22, CAVIN2, RBP4, IL18, SMIM11, SEMA3B, ANXA10, KCNK12, GNAO1, ALDH1A3, RAB3C, NT5DC4, CAMK2B, TUBB6, ADH4, RARRES1, PPP1R14A, CIMIP1, TEX38, DEFA5, EEPD1, ASF1B, NPIPB12, INHBB, ERICH2, NMU, OGFRL1, KRT23, CTF1, MRAS, SPRED3, IQGAP3, EPSTI1, CACNB4, CYP3A5, S100A4, STXBP6, C8orf88, FOXF2, MUC3A, SERP2, OR2A4, CCDC80, RASGEF1A, SYT5, DGKB, ELAVL4, ZCCHC12, KCNK17, ADGRD1, SLC38A4, PLAC8L1, SLC4A5, TROAP, PEBP4, COL8A1, LIPH, CD163, JAM3, WDR86, USP2, FGF18, NEUROD1, ESCO2, CYP27A1, PLCL2, BDNF, TUBB4A, DDX43, H3C4, MMEL1, CTSE, BEX1, CLDN2, LY6G6C, THSD7A, RAD54L, CFAP90, KCNB2, ATP1B2, APOLD1, NEDD9, CLYBL, PCDH7, ACY3, ANKFN1, SLC33A2, CD86, KIF5A, CCNB3, ATP13A5, MSLN, SLC26A2, SELPLG, CNTNAP2, STX2, PLA1A, RGL4, FREM1, CHRNA1, TSSK4, CHGB, MOCS2, SPMIP6, DACT2, MAT1A, FAM3B, HDAC9, ANGPTL8, RNF212, ACAP1, STK31, SERPING1, KLRG1, TGFA, RIPOR2, SPNS2, STRA6, MYEOV, SOSTDC1, TOMM20L, MCIDAS, ANXA1, RTP3, MS4A8, STATH, CEACAM5, ARHGAP11B, C12orf60, AKR1B10, KRABD1, SIDT1, SLC6A1, NDNF, TNNC2, PRCD, GRP, NANOS1, GJC1, KIF5C, BEND6, SYNGR1, CTSV, DLGAP1, MT1E, SKAP1, RNF157, AQP5, CNFN, SPINK7, RHOF, ADRA2A, SAG, FMN2, HHATL, CIP2A, MAP1A, CAVIN4, CXCL6, RIIAD1, SYT12, CEACAM4, A2M, CCDC102B, SCGB3A2, MUC19, IL32, ATP5MF-PTCD1, EXO1, GPC2, SGCD, RGS4, PPP1R1C, NPIPB5, STKLD1, NRCAM, SKA1, TRNP1, C1orf50, PCDH19, CACNA1D, ELOVL6, TEKT5, PTPRO, DERL3, RAB31, STMN2, MUC5B, HS6ST3, ANKS1B, KCNAB2, EME1, ATP10B, HCFC1R1, ACRV1, SLC23A3, AMY1A, TSHR, GDPD5, CRPPA, MAB21L4, HRCT1, HMCN1, SELL, OLFM2, TWIST2, UNC13C, CYB5R2, DEUP1, FAM110B, DKK1, PRKCA, CLDN6, TAC3, HES2, PEG10, PPP1R3F, CELF4, CYP2A7, TRIM9, ATP6V1B1, SULT1C2, CST6, AOC3, KIT, PF4, ANKRD35, IKZF3, RARRES2, PIM1, AGER, EDN1, DTNA, USP51, AGBL2, CFAP300, MXRA8, C4B, AOAH, SCG5, ZBTB16, ARHGAP40, CXCL3, GOLGA8N, FOSB, IFNLR1, ST8SIA2, SIX1, SLC7A4, CEACAM3, KRT17, FXYD4, INSM1, SPTSSB, ZHX1-C8orf76, SYP, PSORS1C1, GOLGA6L7, B3GNT6, TMOD4, LRRC31, SPHKAP, UPK3B, USP13, PHLDB2, AQP1, KRTAP19-3, APLP1, PTAFR, SNORC, UGT8, GNA14, CERS3, CRISPLD1, CLDN34, NHLH2, ASPNAT, TNFRSF6B, EPHX3, ICAM1, TLE3, MUSTN1, ALPP, PTPRCAP, ALK, SPATA31G1, ZG16B, EPHX4, SPC24, KCTD12, SERPINA3, CBFA2T3, LTF, CCDC9B, FOXH1, DKK3, RETNLB, KCNK3, LRRC2, ACSF2, SYCE2, TMSB15A, LYPD3, TICAM2, POU5F1B, PTGFR, HAPLN3, PRSS3, SVEP1, KRT7, UCK2, RIMBP2, CNTN5, RRAD, CCDC17, OPLAH, CFAP91, SORCS1, NPR2, C1GALT1C1L, SAA2, ETNK2, SPATA17, HLA-G, TRIP13, RLN2, KLHL41, PCDHB15, HTR2A, SLC22A15, SIX5, DHRS13, BTBD18, FAM227A, MAJIN, RELT, KNTC1, GNLY, LMTK1, SCTR, BAAT, RUNX1T1, REXO5, DNAI7, UGT1A6, DNAI4, SNCA, CYP4B1, SLC31A2, GRAMD2A, TFEC, SYT1, GPR63, ZBBX, PDPN, HABP4, PROX1, ASCL1, ARHGAP9, SUSD5, ELOVL3, SST, NEURL1B, ZP1, MAB21L2, CNTNAP3B, WRAP53, PRKCB, CRLF1, CLDN16, WWC2, DCN, OXGR1, ADIRF, UBD, TAMALIN, DLEC1, ALOX12B, DMGDH, FBN3, FGD2, PRDM6, CPT1C, IKBIP, ISM1, ECHDC3, DUOX1, OSR2, TRPC6, TNS4, LY6G5B, TSSK3, PNLIPRP3, ABCA8, CYBRD1, SH2B2, KISS1, SRPK3, ANKRD18A, GLRB, EDDM13, BCL2L15, FN1, KIF25, FANCD2OS, DAPK1, CYSRT1, ID2, ADGRL3, TGM1, GSTO2, ZNF90, CSF3, LHB, NOL4, GARIN2, TMPRSS11E, EYA1, KCNMB4, TSPAN10, DNAH9, CLIC5, GPRC5A, TULP1, KLK11, ANKMY1, PMF1-BGLAP, SPX, GAL, MT1G, GAS6, NPFFR2, NPIPA9, IL38, TTR, ENKUR, PCP4, ADD2, PRR19, C15orf62, BMPER, HMSD, LGALS2, RUNDC3A, ATP1B3, ERF, LAYN, PRLR, ASRGL1, VANGL2, PDZD9, FUT9, ARRDC2, NAT2, BATF, MS4A18, BCHE, FGF14, KCNH3, PCSK1, CLDN8, AGAP6, CADM2, COL13A1, MMP28, TMEM213, CIMIP2A, CEL, TXNRD1, EDN2, OLFML1, BANF2, FRG2C, PHACTR3, BRIP1, IL33, SYNGR3, FANCC, CYP3A7, RAD51, LDHAL6B, INSL3, HAS3, FSIP1, CYP4F11, AMDHD2, H4C5, MAGED4, ADGRF3, CST5, HERC5, CYP19A1, SMIM18, TRIM29, AGT, IGFBP5, HHIPL2, LRRN4, ICAM4, RHOV, FAM209A, CFAP100, CA2, SPNS3, IL13RA2, CDKN2D, RNF144A, CNIH2, RAP2B, ANLN, PLIN5, CXXC4, FAM217A, F2R, MSMB, SNAP91, FBLIM1, HAUS5, DUOXA1, DERPC, CTDSP1, PROM1, ADH6, SLC7A2, HECW2, GUCY1A1, MRAP, AGBL4, PRKD1, HDGFL3, SLC35G2, MLXIPL, CDH11, ZSCAN4, AP1M2, TENM3, EFHB, ENPP2, SLC6A14, NGF, MDGA2, H2BC17, BCAS1, ICAM2, DKKL1, ROPN1, PRSS2, STK32A, SPARC, HOPX, TMED6, RNF186, TTLL6, SLC24A5, ZMAT4, COL27A1, DST, LGR5, OTULINL, ASB15, SNX20, ABHD1, APBB1, NRG1, C6orf52, RPS6KA5, AP3B2, COL4A2, NEBL, SMPX, MCF2L2, BTBD17, PIK3CD, PRELID2, IL17C, LOXL1, RAD51D, HBEGF, CFAP276, GABRG2, LPO, CDHR4, STX11, SV2B, S100A10, CLCNKB, TMEM38A, B3GNT7, INKA1, SLC35D3, IL20RB, IL37, CUBN, DDC, SULT2B1, SLC15A1, BOLA2-SMG1P6, ALDH3B2, CNBD2, MUCL1, GDF15, GLI3, TSPAN11, TREM1, SCGB2B2, NAP1L3, CYP2A6, SPINK14, AK5, CIMIP2C, ZFP69B, UNC80, TET1, ZNF530, SCG2, H2AC4, NEDD8-MDP1, DTL, H2BC3, CENPH, GP6, KNG1, HIGD1C, SYNPR, NR0B2, AS3MT, PALM, MEIG1, PSTPIP1, UPK2, THPO, ZNF362, SPON2, ZNF441, HCN4, KRTAP2-3, AKR1E2, FMC1-LUC7L2, ADM, ARHGAP4, GJC3, TAFA5, HYDIN, GNB1L, CCDC68, TAS2R19, SAMD3, LRRC43, MYO7A, C3orf49, ZNF273, DCX, FSTL5, PI3, CCL22, DDR2, VASN, RND3, CRIPTO, TBC1D26, ISG15, SCEL, NME5, SECTM1, TFAP2A, GRIK2, GKN2, AQP2, NELL1, PAH, B4GALNT1, C9orf40, MLLT11, GNG4, KCNT2, HNF4G, FGD1, PGM2, ACADSB, ATP1A3, KANK3, VTN, SDK2, PPIL6, H2BC14, CTAGE9, MYOM1, RGS7, SLC28A3, MAP7D2, PLEKHS1, REEP1, CITED1, SPACA4, RBPMS2, TBC1D1, ABHD14A-ACY1, ELN, LILRB3, DLL3, ARHGAP22, PECAM1, LIME1, RAPH1, SLC6A13, CCDC200, FBXO2, ST18, VAMP5, SPATA12, PAK3, CAPSL, PAG1, KCNK16, CECR2, CYRIA, BAALC, HJURP, MCTS2, DNAI3, BDKRB1, OLFML2B, IGSF9B, MYZAP, NEXN, RSPH1, POC1A, PTPRB, LYPD1, ADAM32, SYT4, PLEKHG4B, CKMT2, XYLB, ANGPTL1, TRIM73, LIPK, RGS9, MCM5, FAT3, SULF1, LCE1E, KIF1A, TONSL, CNR1, SPTLC3, PKDCC, PRUNE2, SPACDR, DGCR6, CELF3, CD14, KLK13, CAPN13, CALML4, PARD6B, KCNJ6, PKIG, SYT11, ITIH2, PLAAT5, FAM111B, NEIL3, TAC1, GPHRB, CFAP53, LIN7A, PTHLH, CHRDL2, CD96, CHST7, SLC2A14, SEPTIN3, EMP3, EFNA3, ZNF485, SNCG, SAA1, CA12, TIAM1, NUDT10, C4BPA, CAV2, SLC4A8, JHY, APOH, CH25H, RHBDL3, TTC39B, TUBB2A, MESP1, FADS3, SPOCK2, PRR15, SLC6A2, SRD5A2, SHF, NOTCH2NLC, GNG14, BRINP2, MKX, NPY1R, SH3PXD2B, HSD17B11, DIRAS2, HMGCLL1, FAIM2, PNPLA7, ATP8B3, IL1RAPL2, GIPR, GPR173, CLDN20, TMEM130, GNAL, NLRP2, QSOX1, IL36RN, GARIN1B, SLC26A4, PRSS35, CFAP206, PKD1, RPA4, RNF148, SLC5A1, HMGCS2, APCDD1, STOM, FNBP1, ODAD1, TRPV2, ZFYVE28, EGR1, SCN3A, CKB, CALHM2, CD200, FA2H, TGFB2, VGLL1, NPIPB13, KRT6A, CAMP, TMEM31, VWCE, FAS, ELOVL4, RARA, BPIFA1, KLK10, MICAL3, PCDHGA12, JAKMIP2, LRRC17, BPIFA2, CXCR4, NRXN1, CORT, WFIKKN1, FBXO4, FGF12, GNG2, SYT13, CLDN9, RPL21, ARG1, KLRC3, LHFPL6, WDR97, NPTXR, PTPRQ, CCL2, STMN4, LACC1, KRTAP3-1, CA14, XAGE3, SLC38A11, SLC45A2, CHRNB1, CLEC4A, FBXO32, HPGD, ZNF625, RNF113B, CFL2, MT3, RXFP4, ZNF322, PAOX, ADRB1, PDE3A, CCND1, C12orf75, ERICH4, RGS5, SCIMP, OMP, LPAR5, CATSPER2, ATP2A1, CD47, RIMS1, VAV3, DCDC2, H2BC12L, LRRC3B, TMEM139, SOBP, MSRB3, PITX1, DHRS2, SMAD6, TMEM59L, OOEP, LY6D, SMCO2, STK32B, MUC4, SYN3, KLK12, PRKN, DYNC1I1, SHISA3, TG, IQCJ-SCHIP1, NRK, LRRIQ4, CDC14C, DNASE1L2, ZSWIM4, ADRB2, FCER1G, EDDM3B, SERTAD4, GLIPR1L1, DOCK11, GARNL3, AK7, OR2A7, CRIP1, MUSK, KCNH2, SLC16A8, SNAI1, TRMT9B, CCL20, SLC5A3, CATSPERZ, SERPINF1, PTGES3L, NTS, RHOH, MUC21, SCN2A, SPINK2, LIMS2, MAPK15, MT1F, FBN1, IQGAP2, FAM3D, CYP1A2, DZIP1L, ANXA3, BMP7, IRAG2, CDKN1C, PFN4, CCND2, SAPCD1, LIMS4, IL27RA, NRN1L, PHC1, SCN7A, PLA2G6, SLC7A11, GPR162, FYN, SOX15, GSTA2, ICAM5, XAGE5, CFAP57, GK3, CEMIP, KIF2C, NUDT8, SERHL2, TEX54, SPDEF, BBS1, THBD, TEKTIP1, IGFBP7, ADCY2, HAVCR1, PCDHGB3, H1-4, SYT8, RALGPS2, TNFSF8, FSCN1, CHRM3, BEAN1, HELLS, FMNL3, GPC5, ALB, ADAM23, KLHL32, ATCAY, SPDYE5, CAV1, LYZ, CATSPERQ, KLRC4-KLRK1, DEFB1, CRYAB, CADPS, MMP1, C19orf33, FCGR2A, GPR87, H2BC11, MIA, MIER2, NKX1-2, HMGA2, YPEL1, ANKRD61, LSAMP, ARID5A, H4C2

Column: jciinsight-10-187172-s028.xlsx-Supplemental_Figure_6-Unnamed_4
Genes (1490): SMIM13, DENND4C, DNM3, MAF, GJA1, XIRP2, MLLT10, SLC4A7, PPP3CB, DDAH1, CD44, ASB14, EPHA7, CSGALNACT2, DCDC1, COL21A1, USP31, POLI, KIAA0513, IFT57, MRPL17, MRC1, ZBTB41, ADARB2, CCSER2, ZNF395, ERMP1, NUS1, CCDC15, LPGAT1, PAH, GTF3C4, TRIM59, MCTP2, GOLGA8B, HENMT1, DCLK1, C9orf57, GPAM, PMFBP1, MNT, MACIR, PAX9, HBEGF, HASPIN, DCUN1D4, COX18, ZNF24, DTWD1, KLF7, LRIF1, PAPOLG, CXCL8, DYNLT1, DOCK5, ARHGAP19, LRRTM3, SIX4, RGS18, GGH, IL26, KCNJ13, PRRX1, RIC1, RPIA, ANO5, SUCNR1, ICA1L, APPL1, INAFM2, GID4, GPR158, SLC12A1, MYL12B, SLC60A2, ASB7, AQP4, AFG2A, INSIG2, CDK16, RNGTT, EFCAB13, TXNDC16, KGD4, CNIH1, TRIM31, AP1G1, SELENOT, KLHL7, USP38, APAF1, KLHL11, NUDT15, CDV3, ARPP21, AKT3, FEM1C, TAB2, ABCA5, PHF24, KLHDC1, ZC2HC1A, EPGN, GCA, RELCH, CLVS2, GLO1, NCBP1, PCLO, SOX1, N4BP2, TMEM132B, DTWD2, LTB4R2, RBM48, EDIL3, MKLN1, SMAD1, SMURF2, TSLIG2, G0S2, TRPC3, PCDHAC2, ALG13, RMC1, GIN1, GOLT1B, DMP1, EN2, VWC2, NOX4, HIRA, ARPP19, LEPROT, RASSF6, PTPRCAP, GOLGA8K, FBXO34, GPC4, REP15, TRAF6, GPATCH11, TRABD2A, KIF6, ZDHHC7, SEMA5A, PECR, CA5A, ANKIB1, RAB1A, CLASRP, CAMKK2, ARGFX, FGD6, GCC2, CLMN, SEMA3C, NOL4, UBR3, GPR161, ATP2C1, RRM2B, CACHD1, GLRB, ANKLE2, GADD45A, DAZAP2, TMEM248, TYW3, TMEM54, ESYT2, WASHC4, LRCH1, PSMA1, BBS10, TMED5, GUCY1A2, YIPF1, FZD6, SLC25A15, HOMER1, GKN1, ADAM28, BRCA2, GK5, SLC4A4, IFT70A, RALGPS2, TAB3, PDE1C, NLGN1, DDT, LDLRAD4, PGS1, MAPK9, FAM241A, MANEA, SFT2D1, MTHFS, FPGT, RMP64, KRT35, RASSF8, PIP4K2B, IGF2BP3, PRKAA1, LRRTM4, MRTFB, PCDH18, ANKHD1, PCDH10, ETV6, MDM2, ERBB2, CDK19, EMB, PHF14, NEGR1, BCL7A, TRIM71, SP8, PEX5L, MS4A1, PIGK, DKK1, ENTPD1, RBM24, PDLIM5, ABHD2, PHYHIPL, STX6, PCDHAC1, ATXN3, ADCY9, NSD2, SKIC3, TNNI1, SHCBP1, TMX4, DDX42, CFAP69, RBM39, PLEKHM3, SLC11A2, FGFR4, CIAO1, MEIOC, SKIDA1, RCN2, HTR7, ATPSCKMT, ST8SIA4, SMG1, WAC, AZI2, ERBB4, LYPLA1, TMEM130, CDH11, ARMC1, ARHGEF7, SECISBP2L, CERS5, ATRN, AAK1, CEP192, TOX3, B4GALNT4, SBSPON, FANK1, CYSLTR1, QDPR, TWF1, TMEM185B, MCU, SLC1A1, RRAGC, SIRT3, NVL, MAP3K4, MFAP3, ZNF318, HOXA13, SERTAD2, CLASP2, ME2, SLC35D3, TCEA1, TCAIM, TRABD, RBMS1, SRSF7, GRK3, SLC12A6, GPATCH2L, HECW1, TOX, CYTH3, INIP, EYS, DENND5B, CASP1, CLVS1, PURA, SEC24A, CHCHD1, RAB21, ELF2, RERE, SRSF3, SAMTOR, PRPF40A, SLC25A36, IRS2, MPRIP, RYR3, SLC10A4, WDR44, COL3A1, ZEB2, DENND4A, SLC12A2, CAPRIN1, ABCC4, PCDHA12, SACK1B, GOLGA6C, GSPT1, FMO3, MBTD1, CORO2A, ABHD12, GOLGA8O, ADAM22, SLIT2, PLCL1, CPED1, MYO5B, LACTB, CLDN2, CEP63, NFX1, NEK7, SEC62, CEP57, SRSF6, CCDC68, PLEKHF2, SWAP70, MTURN, DEPDC1B, ASAH2B, L3MBTL3, DISC1, LHX8, INPP5F, PHIP, SLC27A6, C8orf58, SRSF11, PDE10A, GLIS2, RRM1, MGST1, RAB6B, HMGN4, CALN1, PARP3, SH3GL3, VANGL1, SANBR, OOSP2, CA8, UHMK1, LTA4H, PTPRC, TM2D3, TAX1BP1, GABRB3, CRISPLD2, PCDHA7, PIAS2, LIG4, AGPS, TRPC1, ATP5PB, GIMAP7, KIAA0232, NLN, AP2B1, ASPHD1, AGGF1, MGAT3, SLC45A4, TMPO, KBTBD6, NOX3, TBR1, ZNF511, MAP3K2, BCAT2, REST, BOLA2-SMG1P6, MYOC, MTX3, YBX3, VDAC2, CDS1, EIF2AK3, CIMAP3, PDIA5, STK38L, SRP19, NEDD4, GIPC2, SEPTIN9, MYF6, TMEM245, ACACA, PANK1, CACNA1D, TDP2, SEC22B, ARHGAP10, ELOC, AP3S2, ALX1, KCNK10, COL22A1, GABPB1, COQ10A, GIMAP8, AFTPH, MICU2, CYLC1, CNMD, SOX5, TENT4B, ST20-MTHFS, IRF8, SMARCA5, TRDMT1, C8orf44-SGK3, CBLL2, C17orf100, TTC27, FCHO2, TP53AIP1, FREM2, LIN28B, SHLD2, RPP14, RASEF, N4BP2L2, SLF1, MAPK10, GBP1, PWWP3B, KIAA1328, C2orf69, NEK6, AKAP12, MS4A2, NSD1, SESTD1, C5, MECP2, DLST, GAS2L3, PABIR1, PDHB, ARHGAP15, GPT2, FBXO40, TTC33, CTSV, OPRM1, TMEM43, CACNA2D1, AMBN, TANC2, FBXO5, TMEM178B, C14orf39, WDR17, MTARC2, NUP62, EPS15, ZNF585A, DCAF6, PSMA5, APBB2, KHDC4, ZSWIM6, CHORDC1, HS3ST2, DRC11, C5orf24, NRXN1, CD69, NANOS1, PTHLH, ITPRID2, RBMXL1, CXCL11, IQUB, MGAT5B, CD28, ABRAXAS2, KLF12, SOX2, CLK2, GPX8, PCDHA2, SOWAHA, GORASP1, SLC38A1, TRIM33, RALGPS1, ATP8A1, COL4A3, MYCT1, CLTRN, PRKAR1A, NAA50, ARMC8, ZNF148, COL10A1, SEMA6A, AKAP19, ATL2, PUM2, TBCEL, EPCAM, TRMT9B, NCOA6, CXCL12, TET2, PEX1, URI1, RAB10, HPS5, CLEC2D, IVNS1ABP, NUP62CL, BCL7B, ERGIC2, HYDIN, RPRD2, SMCHD1, SLC7A2, USP54, GOLGA8H, ITGA6, KCTD21, NDFIP1, NKIRAS1, ALG10, SLC39A10, ZKSCAN7, PATJ, PMEL, ISCU, SCAF11, MAP7D2, PCDH11X, TPR, CDK6, F5, FGF5, FAM120A, TRAPPC9, ASXL3, ZKSCAN1, PLS3, KLK10, C3orf70, PDE7A, DMXL2, RIPOR3, EEF2K, OMA1, FILIP1, SEPSECS, SPTLC1, CWC27, FER1L5, CMC1, POT1, GGCX, CCDC178, BSN, SSR1, LGI2, FMR1, SCN3B, CSPG5, RPAP3, KIF5B, PALM2AKAP2, ANO3, ZBTB20, VPS36, PAK3, NXN, MAGEB4, GSTM2, PCM1, METTL21A, AEBP2, AFM, ELK3, IGIP, UNC13C, C1GALT1, ST3GAL2, CEP350, SCARF1, NTAQ1, KIAA1549, C5orf63, SH3BGRL2, CCDC59, STXBP5L, MSANTD4, PHF21A, CDH12, TUBGCP4, POLR2M, ZNF69, TRAPPC14, NBEA, E2F6, AMTN, SLC49A4, CALML4, CYRIA, TSPAN2, GOLGA8A, ATRX, DNAH7, HPSE, CCNT2, DPP10, EXOC8, TMEM220, RGPD8, C1orf52, FAM133A, RPS6KA3, ARL2, BKGD, PRKG1, ASCC3, GCFC2, IAPP, SLC25A31, IPO8, PPP4R2, ANKRD30B, APOBEC2, ZMYND11, GLS, ECPAS, CNPY2, ITPK1, BTBD3, SYT4, RPRD1A, PABIR2, ZDBF2, PHACTR2, SNTN, AMDHD1, SERBP1, CPPED1, POF1B, MFSD6, MCTS1, RECK, SH3GLB1, DUS4L, RGPD6, RAD51B, CPNE8, EIF5AL1, MIPOL1, ATP1B3, TRIB2, TPD52L2, GPC5, CAB39, SLC25A18, TRMT5, ZNF431, CILK1, COL25A1, ZNF783, RCAN1, NET1, PCDHA13, COX11, LILRB1, RSBN1, EBF1, JAZF1, HDX, ARMC10, PNPT1, YOD1, DRG2, WWC2, FZD3, YIPF4, PGAP1, ZNF143, PPP1R3B, YIPF6, SPAG16, ELAC1, SYAP1, LRRC19, IL1B, CD19, FKTN, DYNC1I2, GJA4, C22orf39, ERAP1, FAM114A1, PAGR1, KIF3A, WFS1, RAG1, TRERF1, CAP2, MEST, PDP1, SGCZ, CSTF2, NXPE3, ANKRD12, SHANK1, TTL, UBE2R2, TOB1, DLD, NOL4L, ETS1, ZC3H12C, UQCRFS1, PSMD10, KBTBD2, ZBED4, TET1, TRAF7, NMBR, DERA, SDK1, AKAIN1, PTTG1IP, VCPIP1, RO60, TASOR2, ARL4A, RPS6KA6, HELZ, SH3BGRL, IDE, SIRT1, CHMP2B, PCGF5, TRIM34, NEMP1, BCLAF1, GABRP, PLCB1, RBM4B, HMGN2, HMGCS1, COG2, AIFM1, SGIP1, DCAF12, CDC73, BAMBI, SMIM14, NUFIP1, LSM11, CDK13, RNF217, AGAP6, PRELID2, TPBG, DMRT1, PCDH11Y, KIAA0319, EDEM3, GALM, SNAP25, HSP90AB1, PRR27, LETM2, RAPGEF2, TRIL, CHRND, APOA5, TRDN, MAP9, EXOC5, WBP2, TIMM8A, UGT3A1, ZBTB2, PCDHA1, DARS2, CPEB3, SGK3, GPRIN3, LAMA4, SFXN1, ANO6, SURF4, MOSMO, ARL5B, PCDHA3, EDEM1, EPB41L4B, MCMBP, ELOVL4, KIRREL3, TSHZ2, FGF2, PPIAL4G, VNN2, ZFP91, SLC26A7, FHIT, ABHD3, NYAP2, DDX17, GFOD1, RMDN1, KLHL42, GOLGA8R, PAG1, TBC1D8B, NPHS1, RBMS3, ROCK2, EIF2S3, CREBZF, SLC35G1, XPO1, PRKAG2, RGPD4, PJA1, GOLGA8M, GFM1, RBBP4, CDC42EP3, RALA, MAP4, DPY19L3, NEUROD4, BNIP2, RIPOR2, KMO, CADM2, BEND4, PTCHD4, TNKS, ITGB8, ETV5, AGAP1, GSAP, TOMM6, ABCG2, NOD1, KIAA2013, CBLN1, SCRN3, LMO7, OR2H1, TMEM209, INTS6, TMCC1, TICAM2, BEND2, HAPLN1, UBE2G1, ENDOD1, LZIC, RIOX2, USP13, ZBTB10, XYLT2, PKD2L2, VEZT, ASH2L, UBFD1, TGS1, CAND1, CASK, TLCD4, B4GALT6, SLC30A8, MBTPS2, RAP1A, SLC15A2, SSR3, TBX2, AP1S1, MOB1B, MINDY2, ZDHHC15, UBE2G2, SLC25A46, WDR77, SLC35A5, BTF3L4, TRIM6-TRIM34, NFATC3, ARMH3, ST8SIA1, ACTA2, LAMP5, PCDHA6, INO80D, API5, ITM2A, EHHADH, ZDHHC21, NHS, FGF12, SEMA3D, RBBP5, TASOR, ZNF407, XKR9, LGALS8, CDH9, MAPK8, PSG1, MPV17L, ADGRL2, IQCH, OCLN, RPS6KB1, RABGAP1, CXCL9, FTSJ1, NPY2R, SLC25A53, CHL1, KCNS3, MSTN, FAM216B, ANGPT2, NCAPG2, RAB6A, PCNX1, PTGER3, CYYR1, WDR72, ALG5, LMO3, LRRC8B, METTL8, DTNA, PCNP, MIMS2, PRNP, CCL15, IMPA1, ST13, UAP1, PCSK5, SLC24A2, ZBTB40, SKIL, WWC3, FA2H, GDAP2, DRAM2, HROB, ANKRD17, KDM3B, NEDD4L, BPNT2, CHMP5, EHF, PLPP4, TMEM170B, TRPS1, DCUN1D5, RNF150, POGLUT3, VAX2, CEP83, RIF1, AGRN, TOPBP1, BMPER, TIGD6, RAB30, RAB3D, INMT, RBMX, ITGB5, SLC25A32, HS6ST2, COL19A1, RBM41, DPF3, NEDD9, FEM1B, SLC1A2, TRA2A, IL5RA, HUNK, CREBRF, DDX3Y, RAB11A, LPP, ZPBP, RAD18, PCDHA4, GOLGA8J, ASB8, STRIP2, DNAJC11, DNAH14, CAMSAP2, IL17RD, USP6, HNRNPR, HNRNPA3, TSC22D2, MPP7, IGF1, RASSF2, FEZ1, RAD1, SLC22A16, DTL, PDK4, MYO5A, CCNT1, MAST4, KIAA1958, MKNK1, CAP1, MBIP, HMGCLL1, CAPZA2, TRUB1, TIAM1, SH2D1A, PLAC8, TNKS2, CDC42SE2, PDE12, CKAP2, LRPPRC, C4orf46, GNAS, PPP1R12A, CTBP2, CPXCR1, DUSP1, CLEC1A, ADAM7, PLEK, NPM1, DTD2, GPR85, ZC3HAV1, PCGF1, PWWP2A, THSD7A, NAV2, PARL, SNX25, AGA, C6orf118, STK25, PPP1CB, KLF8, B3GNT2, DST, ALKBH8, SNX6, GABRG1, RAB11FIP2, UBXN2B, KRTAP1-1, FREM1, TMEM33, ATP6V1B2, AGFG1, ZFHX3, GALK2, YWHAB, DACH1, SS18L1, CHN2, GDPD1, CCPG1, SPMIP4, ANO1, KIAA1549L, COP1, VAPA, MMP16, NUP54, RPL23A, LIMA1, IQCB1, GABRB2, FAM120B, CREB1, CHST1, SPHKAP, ATP6V0B, UBE4A, ZMYM2, PCDHA9, FUT9, SLC25A3, HSD17B6, MELK, OTUD6B, MYCN, LIN9, CACUL1, SLC35F4, NRG1, PCDHA5, CNR1, NSRP1, GOLGA7, MIER3, DNAJC27, PDE11A, RMDN3, CTTNBP2NL, CERKL, SLC26A4, RAD51AP1, PPM1D, PDIA3, UBE2V1, NDST3, CLRN3, DUSP22, JAM3, SUB1, CXADR, PHTF2, ITGA8, ZNF577, AKAP9, IKBIP, RNF38, GDAP1, APC, PLA2G6, ZMYM3, GZF1, LSM8, ASPA, FABP7, ATAD2B, AADACL4, PDZK1IP1, EDARADD, ASB4, CCNA2, KBTBD3, FGD4, COLEC12, TRIM6, ANKRD28, ABCA8, WASL, GPR180, KRTAP4-2, OSCP1, GBE1, KBTBD7, ZNF365, TMTC1, PGLYRP4, ADRA2A, GCLM, USP46, RAB27B, FAM135A, MGAT4A, ATP10D, MSI2, GPR137C, RFX3, TTPAL, ATXN1, TADA2B, EPB41L1, CHSY1, C14orf132, MBNL3, ARPIN-AP3S2, UBA6, RAB8B, SLC38A2, FGL2, COBL, RNF149, CBR4, SEMA3A, PIK3CG, ARID3B, TREM1, HACD1, THEMIS, SEPTIN10, ZKSCAN8, ARID4B, ZBTB44, GOLGA8N, NRCAM, MGA, ARL1, TMEM144, UTRN, CKB, MTMR2, KDM7A, PIP5K1B, ZNF644, TNRC6B, GATA2, CRYM, SYNRG, GPC6, PNPLA8, MAOA, ZNF112, USP49, KCNE3, NRXN3, NBR1, GTF2A1, TMEM131, ODR4, MAD1L1, LRRC8D, PPFIA1, GEMIN2, PIWIL3, GABRA5, CUL5, SERINC1, PSIP1, PLEKHH1, HERC3, CCSER1, TDRKH, MAP3K5, AMMECR1, SYK, MEGF10, PREPL, RAB3GAP2, KCNC2, RASGRP1, HDAC9, ZNF518B, SNX11, ZBTB38, CASD1, NCOA7, KMT2C, FUT8, TUT7, BCAT1, ITM2C, RGPD5, GRIA2, BRWD1, CTNNA3, DPEP2, PARM1, TUBB6, NIN, DDX3X, GCM2, FAM168B, RAB11B, PLCXD3, ARHGAP45, NUP50, CDKN1B, ERCC6L2, ANGPT1, EIF4E, CLUL1, ERCC6, HAT1, RNF20, SLITRK5, ECM2, CCDC117, MTARC1, PCDHB4, CDC50A, EN1, FXN, TBC1D12, TFEC, SLC16A12, AP4E1, MBNL2, CARNMT1, SLITRK6, DYNC1LI1, WASF1, ZNF596, TAFA1, PSME3, GALNT13, PPM1L, ANKRD13C, ATP5MC3, TP53BP2, FBXO43, IRF2BP2, MMAA, AZIN1, ADGRG2, CACNA1E, SUZ12, CCR3, MEGF9, EPB41L4A, CAPN14, ADAM10, SH3TC2, CCDC186, WDR86, HIPK2, NUMB, LDB3, SCAI, PANK3, ATP8A2, INSYN2A, CENPI, SP1, ZNF721, TMEM59, UNC80, TMED4, KIF1B, HYCC1, EPHA4, SESN3, MORC3, MGAM, CRPPA, ZFYVE16, CPNE4, ATP5MG, XYLT1, ZBTB33, RXFP1, RER1, AXIN1, TRIML1, RESF1, CFTR, BHMT2, SLC16A7, ZNF736, PELI1, RAB23, PITPNC1, UBE2W, SLC5A12, NAIP, PUS7, CACNB4, MAML2, TRMT13, STEAP2, FAM234B, CBX4, NR3C2, TMEM237, BMPR2, KIN, ENAH, NCOR1, SMCR8, KALRN, LUZP2, PKIA, ST8SIA3, BANP, HLCS, TRAM2, HYKK, STXBP5, ZFP41, RUNX2, GRB14, MBOAT2, SLC6A14, CD36, PMCH, DDI2, TFCP2L1, RAP2B, SAXO6, HOOK3, PCDHA10, CES5A, EGFR, TOMM20, YAF2, CEP68, KLHL8, PALS1, DUSP16, NSL1, ALCAM, KL, ARIH1, MARK1, GSK3B, TFDP2, RAB3C, TXNRD3, SPDYE5, ULK1, DGKH, MAGT1, ARHGAP12, GAPDHS, TGM2, QKI, CCDC88A, LTN1, SLC28A3, SAMD8, USP10, ORC5, NUDT11, PCDHA8, CCDC126, CHML, MTCP1, SEL1L, SLC35A3, TNFSF15, EPG5, CSRNP3, GPD2, AQP9, ETNK1, LCLAT1, ATP8B4, PRLR, POU2AF2, ERBIN, TARBP1, SSX2IP, DNAJC10, LARP4, MCTP1, KATNAL1, ZNF772, RBM4, USP16, PCDHA11, MRPL32, IFRD1, ARID4A, UBR5, ADAMTS5

Column: jciinsight-10-187172-s028.xlsx-Supplemental_Figure_6-Unnamed_5
Genes (730): AVPR1A, SCRN2, NALF1, WWC1, UBE2K, HSF5, USP13, NCALD, SULF1, CYBB, NSF, BLTP3B, CYTH3, NCAM1, SYNPO2, ATP10A, ENY2, ZC3H11A, BTBD3, TBC1D26, MYO5B, GRAMD2A, ZMYM4, SPANXN5, TTC19, CEACAM6, SPANXN1, B4GALT5, AFF2, C5orf47, N4BP2, CSRNP3, HOXD9, ESM1, CDON, EIF4E, LCA5, DISC1, KDM4B, SBF2, MTR, TENT4B, TM9SF3, SMAD2, MSI2, GATA3, RAB23, MID1IP1, ABCD1, ZNF800, CCDC80, PTCHD1, VTI1B, IKZF3, GNAQ, AXIN2, DERL1, AGPAT4, YAP1, RNF180, ATG5, NFIB, PI15, TP53INP1, E2F1, GABRA4, TASOR, TBX18, WNK3, MGA, C10orf53, MGLL, SH3GL3, MOSMO, BNIP5, PHC3, MPRIP, ELAVL4, MLPH, RBM47, HSPA8, LRP6, STYK1, HSD17B11, PTPN21, C3orf80, NEK6, DYRK2, TAPT1, TMEM14B, RAB9B, PATJ, ABHD17B, KALRN, PCP4L1, SHLD2, MMD, STEAP2, GJB7, INSR, INPPL1, CSF1, NECAP1, USP51, ACSL5, FBXO33, NAA30, ESRRG, IQGAP1, KIAA0319, STK38L, NIPSNAP3A, SCNN1A, XBP1, DRAM2, NUDT16, FYTTD1, CREBRF, ABHD2, KBTBD8, ETNK1, THUMPD3, RAB11FIP4, ZBTB33, PEBP1, ZNF701, CALU, CETN1, SERINC3, TRA2A, TMEM245, CHMP2B, IRF2BPL, RNF157, ADGRE2, SLC30A9, SALL4, CALCRL, RUNX2, BEAN1, DHFR, CD163L1, STK38, PPP1R15B, PRDM12, LONRF2, CDH11, DNM1L, CIAO1, ENC1, LIMS2, CHCHD3, RUBCN, SLC4A4, AARS2, PTPRM, LIN54, MIDEAS, NEGR1, ADAM28, ZNF518B, SIAH1, ATP6V0A4, DCT, SEPTIN11, ZNF655, PLEK, NKD1, SCYL2, RUVBL1, NIPSNAP3B, KLHL2, SPRY1, PJA2, MORF4L2, SLC35A1, ZBTB34, RBBP4, INSYN2A, CFAP44, JADE1, TRDMT1, SORBS1, ABHD10, FAAP24, JADE3, SLC19A2, IL6ST, COBL, MGAT4A, SECISBP2L, FBXW10B, CD24, ATP7A, FXN, KDELR3, AGBL3, ELAPOR2, AMOT, EFNA2, TBX21, GRB14, LPGAT1, CAMSAP2, PNPLA8, GCC2, CYLC2, DUSP5, SEH1L, TP53BP2, ZSWIM4, VEZF1, PLCB1, HNRNPH3, HSPA13, PPP2R2D, COX15, ZCCHC14, AMER2, AFF1, SIDT1, PTK7, COL4A1, SQLE, BAMBI, PCSK5, IL1R1, WWC3, OCIAD1, NR3C2, CAT, PTCHD4, HOOK3, DPP10, DNAI7, MED13L, AAK1, NOTCH2, WDR35, HCFC2, ZFP3, TIMM17A, DUSP7, ITIH5, ASB8, SAMD4A, PIKFYVE, SMAD1, CD99, LCOR, RAP2B, CALHM4, ZXDC, SACS, PANK1, COX20, GTF2H5, SNRPF, GXYLT1, ZDHHC9, RND3, CPSF6, TASL, SEPTIN4, EEF1AKMT3, RNF4, KCNT2, DMXL2, TOR1AIP2, FSD1L, TNRC6B, EPPK1, UGT3A1, ZBTB2, WDR48, MFNG, CARD8, ETFBKMT, NR3C1, SLC5A3, ZNF208, RGPD6, SHISA6, RAB11FIP1, SALL2, NCAPG, DNHD1, KAT2B, AP1G1, CBLL1, ZNF184, SV2B, ERCC4, P2RY1, FERMT2, CFAP65, ALAD, ERRFI1, SCMH1, POU2F1, SMOC1, POTEM, GMFB, KANSL3, CDIP1, LYPD6, CEP126, STMN4, CA8, MTF1, MSH2, ERP29, CCDC121, TMEM74, UNC5D, PCNX1, PSD4, CADM1, INPP4A, GABPA, RALGAPB, PROX1, GPAT4, PHB1, FRAT1, SGMS1, HACD4, PABIR3, C6orf89, TET1, NHLRC2, CLDN11, CHRAC1, SUSD1, CAB39, PNN, RAB14, SKAP2, TSHR, MED1, TMED5, ARK2C, EOLA2, NEXN, SH2D4B, ANGPT2, SPINK13, NTNG1, NFAT5, LIAT1, CNTN5, SLC30A8, BMPER, GAB2, GPM6A, ZEB1, KMT2A, GOLM2, RABEP1, NEBL, NIPA2, BICC1, EIF2S1, ZHX3, SHROOM3, DLG2, PKD2L1, SLC7A6, DSC2, ELK3, PAX9, ZFYVE16, EXOG, FAM114A2, TFDP2, CCM2, LYSMD3, NAA25, ATP5MC3, MAP3K13, ACSL1, DMXL1, DACH2, TRMT1L, ERBB3, EZR, ARL4D, MIPOL1, UNC5C, RGPD5, RGPD8, MDH2, USP29, C5orf22, NAV1, TPR, PICALM, MOB3B, DIO2, MECR, CDC42BPB, STRIP2, KPNA1, SIPA1L1, FUT1, RTN3, ALDH3B1, CREB1, RASSF3, STON2, KIF5C, LBHD1, WFDC6, ZNF302, PRPF38A, FUT9, CCT8L2, ZNF606, TCF20, B4GALT6, LY75-CD302, SSR1, BMPR1B, TGFA, RGPD4, IBA57, GSE1, AKAP11, THBS1, MYLK4, OGFRL1, SLC25A21, CLDN8, TRIP12, SLC35A3, NKX2-3, VIP, EOLA1, TEAD1, CMTM4, DSC1, HERC3, TRAK2, PHYHIPL, GREM2, BORCS7, KLF12, TTC9C, TIMCC, XPO4, POC1B, ASAH2B, COPS7B, GLYATL1, DYRK1A, NCAM2, SAMD5, CENPO, MAP6, SLC6A15, GPD2, SATB2, AK4, RBPMS2, AP1AR, PROX2, TOX, TLE4, PTP4A2, LPAR1, E2F3, TSC22D1, APLNR, STS, CHIC1, GIGYF2, ERI1, WDTC1, MICAL2, CUTC, MTMR10, DCAF1, RPS6KA3, CCNY, MINDY2, INHBA, STAG1, TEX35, TBX3, STRBP, KLK12, PAFAH1B1, ZNFX1, RAD54L2, MARCKS, TMEM267, E2F5, ZHX1, GGA2, PUM1, TM9SF2, FBXO22, CCNJ, SERTAD2, RORA, ADAMTS9, EPB41L1, UBA52, CD302, DDX55, SP4, LETM1, TC2N, SLC71A2, EDIL3, GPC6, ARHGAP24, TXNRD1, LRRK2, PDK3, KY, DOK1, PPP1R1C, LRP1, ITGB6, SMAD4, MAGI2, PGAP3, TRIAP1, RNF144A, C9orf153, LPCAT1, FMN1, ABI2, XPNPEP3, CFL2, TRAF3, VCF2, CASD1, CLOCK, FBXO41, PDE7A, HMGXB3, SNX27, UFD1, ERBB4, TTC3, TMEM144, ARL13B, PTEN, LAMC1, ACVR2A, PTPRJ, UCHL3, SMIM14, PSMA4, DRAM1, ANKRD22, CDH7, SEPTIN5, ZBTB18, CPT1A, LHFPL4, CPEB2, CHST6, KYAT3, TCAIM, CDPF1, H2AJ, LMNA, RNF212B, IRF1, GLIS3, RBM41, RPS6KA5, SLC25A31, YES1, RCBTB1, DGKG, PTP4A1, AFDN, MSL2, NAA50, LTA, ANKRD50, GLRB, CHD2, VASN, GALNT7, WWC2, MTMR9, AREL1, B3GNT5, CNNM1, NCOA4, TGOLN2, PHETA2, ZNF124, EPB41, FRK, TNFAIP8, STXBP6, GP6, MTRF1L, LIN9, CAMK4, CNIH1, AIG1, BLOC1S5, KIF26B, ZIK1, SEMA4C, CDK14, LDLRAD3, MYOCD, B4GALT4, EPHX4, ZFP91, EREG, FZD3, AP3M2, PHC2, DGCR8, SEPTIN9, ACTB, NEU1, SRSF10, COX11, CDK19, PDE3B, RAB3C, SYT13, HAL, PF4V1, RNGTT, ZNF615, KCNJ16, RARA, VEGFA, CHN1, MBNL3, PPP3R1, NFIA, AEBP2, CCDC141, COXFA4, DNAJC15, BRINP3, PSD3, RAD17, RLIG1, VAPA, HIPK3, CBX1, PPP1R3A, SLC30A7, EPHA4, PPP1R8, MTERF1, PPM1E, EMX2, ZBTB20, MDM4, EVA1C, TNFSF4, LILRB2, EXOC6B, RASL11B, EDN3, KIF13B, TIPARP, HS3ST1, CC2D2B, INO80D, SIRT5, DDX52, FRMD5, RSPO3, GRIA4, CTPS2, RELN, CENPF, ELF1, MGRN1, TMEM170A, AVL9, CUX2, ZEB2, PRMT2, EYA3, LRATD2, QKI, ROCK2, CLTC, BDP1, ENPP4, CLIP1, JPH4, LHFPL2, SEMA7A, NACC2, C11orf86, CDC27, RHPN2, CCDC43, STK3, SELENOT, DCAF5, HS3ST3A1, CYP4V2, NCAN, MAGI1, PRKCA, USP38, TAOK1, PPM1L, PARD6B, DDX5, RAPGEF4, FOXF1, PTGFR, SLC35B3, ZNF652, GRAMD1C, CRTC2, BMF, CWC27, ABCD2, PRKCE, TNPO1
